Gene lists read by software from the paper's tables and supplementary files (Rummagene). Names were converted to human gene symbols, whatever the organism studied; row order is not kept.

Genes (1729): A2M, AASS, ABCB4, ABCC3, ABHD12, ABHD6, ABL2, ABLIM1, ABO, ABRACL, ACAP1, ACKR3, ACP5, ACSL1, ACTA2, ACTG2, ACTL6A, ACTL8, ACVRL1, ADAD1, ADAM15, ADAM23, ADAMTS1, ADAMTS5, ADAMTSL1, ADAP1, ADAP2, ADCY4, ADGRB3, ADGRF5, ADGRG1, ADGRG6, ADGRL4, ADSS1, AFAP1L1, AFDN, AFF1, AHR, AIF1, AK5, AKAP19, AKAP6, AKNA, AKR1B1, AKR1C1, ALDH1A1, ALDH1A2, ALDH1A3, ALG13, ALKAL2, ALOX5, ALOX5AP, AMPD3, ANGPT2, ANGPTL6, ANK3, ANKH, ANKRD44, ANKRD45, ANKRD46, ANLN, ANXA1, ANXA2, ANXA7, AOC3, AP1S2, AP3B2, APBB1IP, APOBEC3G, APOC2, APOD, APOL3, ARAP2, AREG, ARFGEF3, ARG2, ARHGAP15, ARHGAP18, ARHGAP20, ARHGAP24, ARHGAP29, ARHGAP30, ARHGAP31, ARHGAP4, ARHGAP45, ARHGAP5, ARHGAP8, ARHGDIB, ARHGEF1, ARHGEF10, ARHGEF15, ARHGEF3, ARHGEF33, ARL14EP, ARL4C, ARPC1B, ARRB2, ARSA, ARTN, ASF1A, ASPA, ASPHD1, ASPM, ASRGL1, ATAD3B, ATAD3C, ATF3, ATF7IP2, ATG7, ATP11A, ATP1A2, ATP1B1, ATP6V0E2, ATP6V1C2, ATP6V1D, ATRNL1, AURKA, AURKC, AVEN, AVPI1, B3GAT2, B3GNT4, B3GNT5, BAALC, BACE2, BAG3, BAIAP2L1, BAZ1A, BBS9, BCAM, BCL11B, BCL2, BCL2A1, BCL2L10, BCL6B, BEX1, BID, BIN2, BIN3, BIRC3, BIRC5, BMAL1, BMP6, BMPR1B, BOD1, BPGM, BRCA2, BRDT, BRI3, BSCL2, BTG2, BUB1, BUB1B, C17orf58, C17orf67, C19orf33, C1QA, C1QB, C1QC, C1orf115, C1orf141, C1orf162, C1orf198, C2CD4B, C3orf38, C5AR1, C5orf47, C5orf58, C6orf136, C6orf52, CA10, CA9, CABYR, CADM1, CADM2, CADM4, CADPS, CADPS2, CALB2, CALCRL, CALHM6, CALN1, CAMSAP1, CAPG, CAPRIN2, CARD10, CARD16, CARD8, CAVIN1, CAVIN2, CCDC146, CCDC150, CCDC80, CCDC88C, CCL14, CCL2, CCL28, CCL3, CCL4, CCL5, CCM2L, CCN2, CCN3, CCNA2, CCNB1, CCNB2, CCND1, CCNI2, CCNJ, CCNL1, CCNO, CCNP, CCR1, CCZ1B, CD14, CD163, CD2, CD200, CD247, CD248, CD300A, CD34, CD36, CD37, CD3D, CD3E, CD3G, CD4, CD48, CD52, CD53, CD58, CD59, CD68, CD69, CD74, CD83, CD84, CD8A, CD8B, CD93, CD96, CDC20, CDC25A, CDC25C, CDC42EP3, CDC42SE2, CDCA7L, CDCA8, CDCP1, CDH13, CDH19, CDH2, CDH3, CDH5, CDH6, CDHR3, CDK1, CDK11B, CDK16, CDK17, CDK18, CDK3, CDK7, CDKL2, CDKN1A, CEBPB, CEBPD, CELF2, CEMIP, CEMIP2, CENPH, CENPK, CENPP, CENPS, CENPU, CEP19, CEP55, CFAP298, CFAP92, CFAP96, CGNL1, CGREF1, CHAF1A, CHAF1B, CHD7, CHEK1, CHI3L1, CHL1, CHRM3, CHRNB4, CIAPIN1, CIART, CILP, CKAP2, CKS1B, CKS2, CLDN1, CLDN10, CLDN5, CLEC14A, CLEC2D, CLEC4C, CLEC4M, CLGN, CLIC2, CLIC4, CLIP1, CLMB, CLSPN, CLUH, CMC4, CMKLR1, CMTM4, CMTM5, CMTM8, CNKSR3, CNN3, CNNM2, CNOT11, CNTN4, CNTNAP2, COBL, COCH, COL11A1, COL15A1, COL3A1, COL4A3, COL4A4, COL5A3, COL7A1, COL8A1, COL9A3, COPS8, CORO1A, CORO2A, COTL1, COX8C, COXFA4L2, COXFA4L3, CPAP, CPEB1, CPEB3, CPED1, CPVL, CPXM1, CRABP1, CRIM1, CRIP1, CRIP2, CRLF1, CRYAB, CRYM, CSF1R, CSK, CSRNP1, CST7, CTHRC1, CTNNA1, CTRB1, CTRB2, CTSC, CTSD, CTSS, CTSV, CTSW, CTU2, CXCL2, CXCL8, CXCR4, CXCR6, CXXC5, CYBA, CYBB, CYP11A1, CYP2R1, CYP7B1, CYRIB, CYTH1, CYTIP, CYYR1, DAG1, DAPP1, DAZL, DCAF13, DCBLD2, DCC, DCDC2, DDIAS, DDR1, DDX39A, DDX4, DDX43, DEGS2, DEPDC1, DEPDC7, DEPP1, DERL3, DGKB, DGKE, DHCR24, DIAPH3, DIPK2B, DKC1, DLGAP5, DLK1, DLL3, DLL4, DLX6, DMD, DNAH11, DNAI7, DNAJA1, DNAJA4, DNAJB1, DNAJB4, DNAJB6, DNAJC9, DND1, DNMT1, DOC2B, DOCK10, DOCK2, DOCK4, DOCK5, DOCK6, DOCK8, DOCK9, DOK2, DOT1L, DPP6, DPPA3, DPPA5, DSC2, DSCC1, DSP, DST, DUS4L, DUSP1, DUSP14, DUSP2, DUSP23, DUSP5, DUSP6, DYNC1LI1, DYSF, ECSCR, ECT2, EFCAB10, EFHC2, EFNA1, EFNB2, EFS, EGFL7, EGFL8, EGFLAM, EGLN3, EGR1, EGR3, EHBP1, EHD4, EI24, EIF4E3, EIF4ENIF1, EIPR1, ELAVL2, ELF1, ELK3, ELMO1, ELMOD1, ELOF1, ELOVL2, ELOVL4, EMB, EMCN, EMILIN1, EML5, EMP1, ENC1, ENDOD1, ENHO, ENPP4, ENTPD1, EPB41L3, EPB41L4B, EPCAM, EPS8L1, ERBB3, ERC2, ERG, ERI1, ERMARD, ERMP1, ERO1B, ERRFI1, ESAM, ESCO2, ESRP1, ETFA, ETNK2, ETS1, ETS2, EVI2A, EVI2B, EVL, EXOSC9, EZH2, EZHIP, EZR, F11R, FABP5, FAM110C, FAM110D, FAM153A, FAM167A, FAM178B, FAM184B, FAM20C, FAM222B, FAM3C, FAM43A, FAM76B, FAM9C, FANCI, FBLIM1, FBLN2, FBLN5, FBXO5, FCER1G, FCGR2A, FCGR3A, FDXR, FER, FERMT3, FGD5, FGF14, FGF7, FGL2, FHIT, FHOD3, FIBCD1, FIGLA, FIGN, FLI1, FLRT3, FLT1, FLT4, FMN1, FMNL1, FMNL2, FMNL3, FMO1, FN1, FNBP1, FNIP2, FOS, FOSB, FOXD3, FOXL2, FOXL2NB, FOXN2, FOXR1, FRMD3, FRMD4A, FRMD4B, FRMD5, FRMD6, FRMD8, FSCN1, FTCD, FXYD1, FXYD3, FXYD5, FYB1, FZD6, G3BP2, GAB2, GABBR2, GABRE, GADD45B, GADD45G, GALNT13, GALNT18, GAP43, GARIN5A, GARRE1, GAS2L3, GAS7, GATA6, GATM, GBP1, GBP4, GBP5, GCA, GCHFR, GCLC, GCNT2, GCNT3, GDF9, GDNF, GFRA1, GFRA2, GFRA3, GGH, GIMAP1, GIMAP4, GIMAP5, GIMAP6, GIMAP7, GIMAP8, GINS2, GKAP1, GLE1, GLG1, GLIPR1, GLRX, GLUL, GMFG, GMNN, GMPS, GNG2, GNG4, GNPTAB, GPC1, GPM6B, GPNMB, GPR155, GPR183, GPR65, GPRC5A, GPRC5B, GPRIN3, GPSM3, GPT2, GREB1, GREM1, GRIK2, GRIK4, GRK2, GRPEL2, GRPR, GSAP, GSKIP, GSTA1, GTPBP10, GTSF1, GULP1, GYG1, GZMA, GZMK, GZMM, H1-1, H1-8, H2AC1, H2AC19, H2BC11, HAP1, HAS2, HBEGF, HCFC1R1, HCLS1, HCN2, HCST, HDAC9, HEG1, HENMT1, HEPH, HERC5, HES1, HES6, HEXIM2, HGF, HHEX, HIP1R, HIVEP3, HJURP, HK2, HLA-DMA, HLA-DPA1, HLA-DPB1, HLA-DQA1, HLA-DQB1, HLA-DRA, HLA-DRB1, HLA-DRB5, HLA-E, HLA-G, HMGA1, HMGB3, HMGCR, HMMR, HMOX1, HOMER2, HOOK1, HOPX, HOXA7, HOXB2, HOXD9, HPCAL1, HS6ST1, HSD17B8, HSD3B2, HSF2BP, HSP90AA1, HSPA12A, HSPA1A, HSPA1B, HSPA4, HSPA4L, HSPA6, HSPA8, HSPB1, HSPG2, HSPH1, HTATIP2, HVCN1, HYAL2, ICA1, ICAM1, ICAM2, ICAM3, ICOS, ID1, ID2, ID4, IDH2, IER2, IFFO2, IFI27, IFI30, IFI44L, IFIT2, IFIT3, IFNG, IFT57, IGF2, IGF2BP2, IGF2BP3, IGFBP2, IGFBP6, IGFLR1, IGSF6, IKZF1, IKZF3, IL10RA, IL1B, IL2RG, IL32, IL34, IL3RA, IL7R, IMPA1, INA, INAFM1, ING3, INHA, INHBA, INHBB, INPP4B, INPP5F, INSR, IPO11, IQGAP2, IQUB, IRF1, ISG15, ISOC1, ITGA11, ITGA2, ITGA4, ITGA6, ITGAV, ITGB2, ITGB8, ITGBL1, ITIH5, ITM2A, ITPKB, ITPR3, ITPRID2, ITSN1, IVNS1ABP, JAML, JARID2, JAZF1, JCAD, JUN, JUNB, JUP, KALRN, KANK3, KCNAB2, KCNG2, KCNIP4, KCNJ2, KCNMB4, KCNN3, KCNN4, KCNQ1, KCTD12, KDM1B, KDM6B, KDR, KHDRBS3, KIAA0930, KIAA1217, KIF11, KIF13B, KIF18A, KIF1A, KIF23, KIF2C, KISS1R, KIT, KITLG, KLF2, KLF4, KLF6, KLF9, KLHL6, KLHL7, KLRB1, KNL1, KPNA2, KPNA7, KRT18, KRT36, KRT8, L1CAM, L1TD1, LAD1, LAIR1, LAMA1, LAPTM5, LCK, LCMT1, LCP1, LCP2, LDB2, LDHAL6A, LDLR, LDLRAP1, LEF1, LEPR, LGALS9, LGI4, LIFR, LILRB1, LIMCH1, LIMD2, LIME1, LIMK2, LIMS2, LIPA, LIPH, LLGL2, LMO2, LMO3, LMO7, LMOD3, LMTK1, LMTK2, LNX2, LOX, LPAR1, LPAR6, LPCAT2, LRP1B, LRRC8C, LRWD1, LSP1, LST1, LTB, LTBP4, LUM, LURAP1L, LYN, LYPD1, LYPLA1, LYSMD2, LYVE1, LYZ, MAD1L1, MAD2L1, MAEL, MAF, MAFB, MAFF, MAGEB2, MAGI1, MAIP1, MAL, MAL2, MAOB, MAP1B, MAP3K1, MAP3K11, MAP3K8, MAP7, MAP7D2, MAPK13, MAPK4, MAPK6, MAPT, MARCHF1, MARCKS, MARCO, MAST4, MATCAP2, MATN2, MBNL3, MBP, MCAM, MCF2L, MCL1, MCM3, MCM4, MCTP1, MCUB, MDGA2, ME2, MECOM, MEIOB, MEIS3, MESP1, METRN, METRNL, MFAP2, MFNG, MFSD12, MGARP, MGAT4A, MGAT4C, MGLL, MGST2, MIA, MICALL2, MIDEAS, MIDN, MINDY2, MKNK1, MLXIPL, MMGT1, MMP1, MMRN2, MNDA, MNMIP1, MNS1, MOXD1, MPP1, MPZ, MRC1, MS4A7, MSL3, MSR1, MSRA, MSX1, MT3, MTFR2, MTIF3, MTMR12, MTMR3, MTRF1, MXRA8, MYADM, MYBL2, MYC, MYCT1, MYEF2, MYH11, MYH15, MYL9, MYO1E, MYO1F, MYO5B, MYOCOS, MYRF, N4BP3, NAALAD2, NAALADL2, NABP1, NACC2, NANOS1, NAP1L4, NCAM2, NCAPG, NCDN, NCEH1, NCF1, NCF4, NCKAP1L, NDRG4, NDST1, NEBL, NECAB1, NEDD9, NEFH, NEFM, NEK1, NES, NEURL1B, NFIL3, NFKBIA, NFKBIZ, NFU1, NFXL1, NGFR, NHERF1, NHERF2, NIBAN1, NIBAN2, NINJ1, NKG7, NKIRAS1, NLRP13, NLRP2, NLRP4, NLRP5, NLRP9, NMRK2, NOL4L, NOS1AP, NOS3, NOSTRIN, NOTCH1, NOTCH4, NOVA2, NPAS1, NPDC1, NPM2, NR1H4, NR4A1, NR4A2, NR4A3, NR5A2, NR6A1, NRARP, NRCAM, NRN1, NRP2, NRXN1, NRXN3, NSG1, NSUN5, NTAN1, NTM, NTN1, NUAK1, NUDT14, NUF2, NXPH1, NXPH4, OAS2, OBP2A, OBP2B, OCLN, OCRL, ODAD3, ODC1, OGFRL1, OLFM2, OOEP, OOSP2, OR51B5, OSBPL10, OSBPL6, OSR2, OSTF1, OTUD3, OTUD7B, OXNAD1, OXT, P2RX7, PABIR3, PADI6, PAEP, PAIP1, PAIP2B, PAK3, PALS1, PAPPA, PARP14, PARP8, PARVB, PARVG, PCCA, PCCB, PCDH12, PCDH17, PCDH20, PCDH9, PCGF3, PCNA, PCOLCE, PCP4L1, PCSK1, PDCD2L, PDCD5, PDCL3, PDE1A, PDE8B, PDE9A, PDGFA, PDGFB, PDHA1, PDLIM4, PDP1, PDPN, PEBP4, PECAM1, PECR, PEG3, PFDN2, PFKFB4, PFKP, PGAP2, PGF, PGM2L1, PHACTR3, PI15, PIERCE1, PIK3AP1, PIK3IP1, PIM1, PINX1, PIP4K2A, PITHD1, PITRM1, PITX1, PIWIL3, PKD1L3, PKIA, PKP4, PLA2G2A, PLA2G4C, PLAAT4, PLAU, PLD6, PLEK, PLEK2, PLEKHG1, PLEKHO2, PLK2, PLP1, PLPP1, PLS1, PLXDC2, PLXNC1, PLXND1, PMEPA1, PMP2, PMP22, PNCK, PNLDC1, PNMA8A, PNP, PNPLA6, POC5, PODN, PODXL, POLB, POLR1F, POLR1G, POLR3C, POPDC3, POU3F1, PPFIBP2, PPIL1, PPM1F, PPP1R13B, PPP1R13L, PPP1R14C, PPP1R15A, PPP1R15B, PPP1R1A, PPP1R3A, PPP1R3D, PPP1R9A, PPP2R2B, PPP2R5A, PPP2R5C, PRAME, PRC1, PRELP, PREP, PREPL, PREX1, PREX2, PRF1, PRIM2, PRKAB1, PRKAR2B, PRKCH, PRKD2, PRMT7, PROK1, PROSER1, PROX1, PRPSAP1, PRR15, PRSS21, PRSS23, PSAP, PSD, PSEN2, PSMB9, PSMC3IP, PSMD10, PSMG1, PSMG4, PSTK, PSTPIP1, PTGDS, PTGER4, PTGES, PTN, PTP4A3, PTPN21, PTPN22, PTPN6, PTPN7, PTPRB, PTPRC, PTPRE, PTPRF, PTPRM, PTPRZ1, PTTG1, PWWP3B, PXN, PYCARD, PYHIN1, QKI, QPCT, RAB11FIP1, RAB27B, RAC2, RAD51, RAE1, RALB, RALGAPA2, RAMP2, RAP2B, RAPGEF5, RAPH1, RARRES1, RASA3, RASAL2, RASAL3, RASGEF1B, RASGEF1C, RASGRP1, RASGRP3, RASIP1, RASSF2, RASSF3, RASSF4, RASSF5, RASSF7, RBKS, RBM11, RBM12, RBM46, RBM47, RBP7, RBPMS2, RCAN1, RCAN3, RCSD1, RDH10, RDX, REC114, RECQL4, REEP6, REL, RELN, RETREG1, REXO2, RFC3, RFLNB, RGCC, RGS1, RGS16, RGS19, RGS2, RGS22, RGS3, RGS4, RHOBTB1, RHOH, RHOJ, RIMKLA, RIMS4, RMC1, RMI2, RNASET2, RNF125, RNF14, RNF17, RNF213, ROBO4, RP1, RPA1, RPL26L1, RPRM, RPS6KA2, RRAD, RRAGD, RRAS2, RRM2, RRM2B, RSPO2, RSPO3, RTKN2, RTN4IP1, RTN4RL2, RUNDC3B, RUNX2, RUNX3, S100A16, S100A4, S100A8, S100A9, S100B, S1PR1, S1PR3, SAE1, SAMD11, SAMD12, SAMD9, SAMD9L, SAMHD1, SAMSN1, SAP25, SASH1, SASS6, SAYSD1, SBSPON, SCARB1, SCARF1, SCCPDH, SCD, SCGB3A2, SCML1, SCN7A, SCN9A, SCX, SDC3, SDC4, SDCBP2, SDCCAG8, SDF2L1, SEC14L1, SEC14L6, SECISBP2L, SELPLG, SEMA3B, SEMA3C, SEMA3F, SEMA6A, SEMA6B, SEMA6D, SEMA7A, SEPTIN6, SERINC5, SERPINA5, SERPINB9, SERTAD1, SESN1, SESN3, SETDB2, SF3A3, SFRP1, SFT2D2, SGCB, SGMS2, SGO1, SH2B3, SH2D3C, SH2D4A, SH2D4B, SH3BGRL3, SH3GL2, SH3GL3, SH3KBP1, SHANK3, SHD, SHISA8, SHLD1, SHROOM4, SHTN1, SIPA1L2, SKAP1, SKP2, SLA, SLC14A2, SLC15A3, SLC16A1, SLC22A23, SLC25A26, SLC25A33, SLC26A2, SLC27A6, SLC2A1, SLC2A3, SLC2A8, SLC31A2, SLC35D2, SLC35F1, SLC38A8, SLC3A1, SLC46A3, SLC4A7, SLC52A3, SLC6A20, SLC7A1, SLC7A5, SLC8A1, SLCO3A1, SLF1, SLFN5, SLITRK2, SLITRK4, SMAD1, SMAD7, SMAGP, SMARCD1, SMIM3, SMIM5, SMKR1, SMOC1, SMOC2, SMPD3, SMS, SMYD3, SNCA, SNRK, SNTG2, SNX10, SNX30, SOCS2, SOCS3, SOD1, SOHLH1, SOHLH2, SORBS1, SORCS1, SORCS2, SORL1, SORT1, SOX10, SOX17, SOX18, SOX2, SOX6, SOX7, SOX9, SP110, SPARC, SPATA13, SPATA7, SPC25, SPDL1, SPHK1, SPI1, SPINK2, SPINT2, SPOCK2, SPOCK3, SPP1, SPRED1, SPRR2F, SQOR, SRGAP2C, SRGN, SRPK1, SRRM3, ST3GAL6, ST8SIA1, ST8SIA4, STAB1, STAG3, STARD13, STC2, STEEP1, STK10, STK17A, STK17B, STK24, STK31, STK32B, STK4, STMND1, STPG1, STRBP, STX8, STXBP2, STXBP6, SUDS3, SULF1, SULT2B1, SUPT3H, SUSD4, SUSD6, SUV39H2, SV2C, SVBP, SVIP, SVOPL, SWAP70, SYCP2, SYCP2L, SYCP3, SYK, SYNGR2, SYT11, SYT2, SYTL2, SYTL3, TAC1, TACC3, TAF1A, TAF4B, TAF9B, TAFA4, TAGAP, TAGLN, TAMALIN, TANC2, TAP1, TBC1D1, TBC1D10C, TBC1D12, TBCD, TBPL1, TC2N, TCEAL6, TCF15, TCF4, TCF7, TCL1A, TDRD1, TDRD12, TEK, TENM3, TENT5A, TENT5C, TESC, TESMIN, TEX15, TEX2, TEX30, TFEC, TGFBI, TGFBR2, TGM2, THAP8, THBD, THBS1, THBS2, THEMIS2, THRB, THYN1, TIAM1, TIE1, TIMM23, TIMP3, TIPARP, TIPE1, TJP2, TKTL1, TLCD4, TLN2, TLNRD1, TLR1, TM4SF1, TM4SF18, TMC5, TMC6, TMEM132B, TMEM144, TMEM163, TMEM215, TMEM232, TMEM255B, TMEM59L, TMEM67, TMEM69, TMEM97, TMOD2, TMSB15A, TMSB4X, TNC, TNF, TNFAIP3, TNFAIP6, TNFAIP8, TNFRSF10B, TNFRSF10D, TNFRSF14, TNFRSF19, TNFRSF1B, TNFRSF4, TNFSF10, TNFSF13, TNFSF13B, TNIK, TNNI3, TOB1, TOM1L1, TOMM34, TOR3A, TOX2, TP53I11, TPD52, TPD52L1, TPK1, TPST2, TPX2, TRAF1, TRAF2, TRAF3IP3, TRAK1, TRAPPC10, TRHDE, TRIB3, TRIM22, TRIM47, TRIM59, TRMT44, TRNP1, TROAP, TSG101, TSLP, TSPAN11, TSPAN13, TSPAN14, TSPAN15, TSPAN18, TTK, TTYH1, TUBA1A, TUBA1C, TUBB2A, TUBB2B, TUBB3, TUBB8, TUBB8B, TVP23A, TYMP, TYROBP, UBAP2, UBE2C, UBE2S, UBE2T, UBXN11, UCHL1, UCMA, UCP2, UHRF1, UHRF2, ULK2, UNC13C, UNC5B, UNG, UPB1, USP18, USP2, UTP4, UTRN, UXS1, VAMP8, VASH1, VAV1, VAV3, VGLL4, VPS35L, VPS72, VRK1, VSIG4, VWA1, VWF, WARS1, WAS, WASF1, WDCP, WDR41, WDR45B, WDR53, WDR7, WDR76, WEE2, WFDC2, WIPF1, WIPF3, WNT6, WWOX, XAB2, XKR4, YES1, YPEL1, ZAR1L, ZBTB16, ZBTB33, ZC3HAV1, ZEB1, ZFAND2A, ZFAND5, ZFP36, ZFPM2, ZFYVE16, ZNF143, ZNF215, ZNF280B, ZNF280C, ZNF331, ZNF385B, ZNF385D, ZNF431, ZNF536, ZNF57, ZNF66, ZNF738, ZNF799, ZNF814, ZNRF2, ZP2, ZP3, ZP4
Column: mmc1.xlsx-Supplememntary_file_1A_DEGs-Supplementary_File_1A

Genes (1048): AASDHPPT, ABCF1, ABRACL, ACKR3, ACSM3, ACTA2, ACTG1, ADAMTS1, ADAR, ADD3, ADPGK, AFAP1L1, AGFG1, AGMAT, AGO3, AGTRAP, AHCY, AHCYL1, AKIP1, AKIRIN1, ALDOA, ALG2, ALKBH5, ANAPC1, ANAPC10, ANKIB1, ANKRD12, ANKRD37, ANXA5, AP2A1, AP2S1, AP3D1, APMAP, APOE, APRT, ARFGEF2, ARHGAP18, ARHGEF15, ARID2, ARL2, ARL6IP1, ARL8B, ARLN, ARPC1A, ARPC5, ASAH1, ASCC3, ASF1A, ATE1, ATF1, ATF3, ATG13, ATG14, ATP5F1B, ATP5IF1, ATP5ME, ATP5MF, ATP5PO, ATP6V0B, ATPAF1, ATRNL1, ATXN10, AUP1, B4GALT1, BAG6, BARD1, BCL2L1, BCL6B, BCL7C, BCL9L, BCLAF1, BCOR, BET1L, BHLHE22, BLVRA, BLVRB, BMS1, BRD8, BRIX1, BRK1, BROX, BTBD1, BTG2, BUD23, C17orf75, C19orf53, C1orf122, C22orf39, C3orf38, C8orf82, CA9, CAB39, CALM1, CALR, CARMIL1, CBL, CCDC117, CCDC127, CCDC159, CCDC186, CCDC80, CCDC82, CCDC90B, CCL14, CCN5, CCNB1IP1, CCND1, CCND2, CCNL1, CCS, CD34, CD63, CDC27, CDC50A, CDCA7L, CDK11B, CDK5RAP1, CDKN2AIP, CDYL, CEBPD, CEP250, CEP70, CEP95, CFD, CGGBP1, CHCHD1, CHCHD10, CHD3, CHL1, CHMP5, CHN1, CHORDC1, CHST15, CISH, CKS2, CLASP2, CLDN5, CLEC2B, CLK1, CLMB, CLNS1A, CLSTN1, CMTM3, CNIH1, CNIH4, CNPY2, CNST, CNTLN, COA4, COASY, COBLL1, COIL, COL3A1, COL4A2, COLEC11, COMMD6, COPRS, COPS2, COPS9, COX4I1, COX6B1, COX7A2L, COXFA4, CPD, CPEB4, CPSF2, CRISPLD1, CRLF1, CSNK1D, CSNK2A1, CTDSP2, CTNNA1, CTNNAL1, CTSC, CUL5, CUTA, CXCL8, CXXC1, CYP20A1, DALRD3, DBI, DCAF13, DCAF16, DCBLD2, DCN, DCP2, DDIT4, DDX5, DDX50, DDX55, DEK, DENND2B, DENND4A, DEPP1, DHPS, DHX29, DHX57, DICER1, DIMT1, DLG1, DLG3, DLK1, DMAC2L, DNAJA4, DNAJB11, DNAJB9, DNAJC10, DNAJC9, DNMT3A, DOC2B, DPYSL2, DRAM1, DRC9, DST, DUS4L, DXO, DYNC1LI2, DYNLL2, EAF1, ECHDC2, EDF1, EEF1G, EFCAB14, EFNB2, EGFL8, EGLN2, EGLN3, EIF1B, EIF2A, EIF4E2, EIF4EBP3, EIF5A, EIPR1, ELAVL2, ELK4, ELOVL1, EMC4, EMC6, EML2, ENAH, ENDOD1, ENTPD1, EPDR1, EPHX2, EPN1, ERBIN, ERCC1, ERH, ERO1A, ERP44, ESAM, ESRP1, ETS1, EVL, EXD2, FADS1, FAHD1, FAM110D, FAM114A1, FAM162A, FAM167A, FAM181B, FAM216A, FAM50B, FANCL, FBXO32, FBXO34, FBXO6, FCHO2, FHIT, FIBCD1, FKBP14, FKBP1A, FKBP8, FLOT1, FMR1, FN1, FOSB, FRMD8, FSCN1, FUBP1, FUNDC1, FXR1, FXYD5, G0S2, GABARAPL2, GALNT1, GAR1, GATC, GBE1, GBP1, GCAT, GCC2, GCK, GDI1, GGA3, GIGYF2, GIMAP2, GIMAP5, GJA1, GLI4, GLIPR2, GLRX5, GLS, GLT8D1, GMFG, GNPAT, GNPDA2, GOLGA3, GOLGA7, GOPC, GPALPP1, GPC6, GPCPD1, GPM6A, GPM6B, GPX4, GREM1, GRHPR, GSK3B, GTF2A2, GTF2B, GTF2H3, GTF2H4, GTF3C6, GTPBP6, GUCY1B1, GUK1, GXYLT1, GYPC, GZMH, H1-2, H2AC11, H2AX, H2AZ2, H4C11, H4C3, HACD3, HAUS1, HBS1L, HDAC1, HDAC9, HDLBP, HERC1, HERC5, HEYL, HGF, HIKESHI, HILPDA, HINT1, HIP1, HK1, HLA-DRB5, HM13, HMGN2, HMGXB3, HNRNPA1L3, HNRNPA3, HNRNPAB, HNRNPR, HOMER3, HSD11B1, HSD11B1L, HSPA2, HSPD1, HTT, HUWE1, HYAL2, ID4, IDH1, IER3, IER5, IFI27, IFI44, IFI6, IFITM2, IFNAR2, IFT27, IFT52, IFT74, IKBKB, IL1R1, IL32, INIP, INPP4B, INPP5F, INSIG2, IPO11, IRF2BPL, IRF7, IRF9, IST1, ITGA6, ITGAV, ITGAX, ITGB7, ITIH5, ITPRID2, ITPRIP, IVD, IVNS1ABP, JAML, JPT1, JUND, KANK2, KAT6A, KAT7, KAT8, KBTBD2, KCMF1, KCNC3, KCNK6, KDELR2, KDM1A, KDM2A, KDM3A, KDM5B, KHSRP, KIAA0232, KIAA1586, KIF1C, KIF5B, KIN, KLC1, KLF7, KLHDC8B, KLHL11, KLRK1, KPNA1, KPNA2, L3MBTL3, LAMTOR3, LAPTM5, LARP1, LCMT1, LDAF1, LDHB, LEPROT, LGR4, LILRB2, LIMS1, LITAF, LLGL2, LOX, LRBA, LRRFIP2, LSG1, LTA4H, LTBP3, LUC7L2, LUM, LXN, LY96, LYAR, LYRM2, LYSMD3, LZIC, MACROH2A1, MAD2L2, MAGEH1, MAGT1, MANF, MAP2K7, MAP3K20, MAP3K4, MAP4, MAP4K5, MAP7, MAPK1, MARCKSL1, MAT2A, MBD3, MCCC2, MCL1, MCUB, MCUR1, MDH2, MDM2, MED21, METAP2, MFF, MGAT1, MGP, MGST2, MICOS10, MIDEAS, MIGA1, MKKS, MKRN1, MLEC, MMAB, MMRN2, MOB1B, MOB3C, MRC1, MRFAP1, MRFAP1L1, MRNIP, MRPL16, MRPL28, MRPL33, MRPL9, MRPS10, MRPS26, MSH6, MSMO1, MT-ATP8, MT-ND3, MT2A, MTF2, MTFP1, MTRFR, MTX3, MX1, MYCBP, MYDGF, MYH11, MYL12B, MYL6, MYLK, MYO10, MYO1B, N4BP2L1, N4BP3, NAA38, NACA, NCKAP1L, NCOA4, NDRG1, NDUFA1, NDUFA11, NDUFA2, NDUFA5, NDUFA6, NDUFB6, NDUFS2, NDUFV1, NDUFV3, NECAP2, NECTIN3, NES, NFE2L1, NFIL3, NFKBIZ, NFX1, NIF3L1, NMB, NOM1, NOP53, NPDC1, NQO2, NR1H4, NRBP1, NRBP2, NRDE2, NRP2, NSMCE1, NSMCE4A, NT5C3A, NTMT1, NUCLEOLIN, NUDT14, NUDT4, NUDT5, NUP160, NXPH4, OAF, OARD1, OCIAD2, ODC1, OGFRL1, OGT, OLFM2, OSBPL2, OSBPL6, OSER1, P2RY10, P4HA1, PACSIN2, PAPSS1, PARP1, PARP9, PAXX, PCBP2, PCDH10, PCGF3, PCID2, PCNX1, PDCD6IP, PDCL, PDE12, PDGFC, PDHX, PDIA6, PDK1, PDLIM3, PDPR, PELP1, PET100, PEX19, PEX2, PFDN4, PFN1, PGGT1B, PGK1, PGLS, PHF1, PHF13, PHYHD1, PIK3CA, PITX1, PLAAT4, PLAU, PLCG2, PLEKHA3, PLEKHB2, PLEKHO1, PLEKHO2, PLK3, PLS3, PLTP, PMEPA1, PMPCB, PNKD, PNPLA4, PNPLA6, POLD4, POLR2F, POLR3D, POR, PPARD, PPDPF, PPIE, PPP1R10, PPP1R12A, PPP1R13B, PPP1R14B, PPP1R16A, PPP1R2, PPP4R3A, PRAF2, PRDM2, PRDX1, PRDX5, PRELID1, PREX1, PRKAA2, PRKAR2B, PRKCSH, PRPF3, PRPF4, PRPF40A, PRRC2C, PRRT2, PRSS23, PSMA6, PSMB8, PSMB9, PSME2, PTBP3, PTGIS, PTGR1, PTGR2, PTMS, PTPRE, PTPRM, PTTG1IP, PYURF, QKI, QPRT, QSOX1, RAB11FIP2, RAB14, RAB2A, RAB31, RAB5A, RAB6A, RAC1, RACK1, RALA, RALBP1, RAP1GDS1, RASA1, RASA3, RASAL2, RASSF2, RBCK1, RBM15B, RBM25, RBM28, RBP1, RBP7, RBPMS, RCAN3, RCC2, RECQL, RERE, RFLNB, RFT1, RFTN1, RGS10, RGS16, RGS3, RHOA, RHOC, RIC8A, RILPL2, RIMKLB, RIT1, RLF, RLIM, RMDN1, RNASE1, RNF111, RNF20, RNF213, RNF24, RNF38, RPA1, RPGR, RPL10A, RPL11, RPL13, RPL18, RPL21, RPL22, RPL23, RPL24, RPL26, RPL28, RPL30, RPL31, RPL34, RPL35, RPL35A, RPL36, RPL37, RPL37A, RPL39, RPL41, RPL7A, RPL9, RPLP1, RPS12, RPS15, RPS19, RPS20, RPS23, RPS24, RPS27, RPS27A, RPS28, RPS29, RPS3, RPS3A, RPS4X, RPS6, RSL24D1, RSU1, RTF1, RUNX1, RXYLT1, S100A11, S100A13, S100A16, S100A6, S100A8, SAMSN1, SAP30BP, SART3, SASH3, SAT2, SCAF11, SCARB2, SCCPDH, SDCBP, SDHA, SDHB, SDHC, SDHD, SEC61G, SELENOM, SELENOW, SEMA4C, SEMA6D, SEPHS2, SEPTIN10, SEPTIN2, SERBP1, SERF2, SERPINE1, SERTAD1, SESN2, SESN3, SETX, SFPQ, SFSWAP, SFXN3, SGCB, SGIP1, SGK1, SGK3, SH3BGRL3, SH3BP5, SH3D19, SH3GL1, SHC1, SIDT2, SKP1, SLAMF9, SLC10A7, SLC12A7, SLC25A19, SLC25A24, SLC25A37, SLC25A6, SLC35A5, SLC35D1, SLC35F5, SLC3A2, SLC52A3, SLC7A8, SMAD9, SMARCA2, SMARCB1, SMARCD1, SMCHD1, SMNDC1, SNAI2, SNAP23, SNCG, SNRPD2, SNU13, SNX6, SOWAHC, SP100, SPARC, SPCS3, SPG21, SPOP, SPRING1, SPRTN, SPRY1, SPTAN1, SPTY2D1, SQOR, SRFBP1, SRI, SRP9, SRSF1, SRSF10, SRSF3, SRSF9, SS18, SSBP4, SSR4, SSU72, STAB1, STAG1, STAT1, STK38, STK4, STMN1, STOM, STX10, STX3, STX7, STXBP3, SUCLG2, SUSD3, SUSD4, SYAP1, SYNPO, SYPL1, SYTL3, TAF11, TAF5L, TAGAP, TAGLN, TANK, TBCC, TBCEL, TBX3, TCEA2, TCEAL8, TCIM, TECR, TES, TESC, TET2, TEX10, TFCP2, TFPI, TGFBR2, THAP12, THEM6, THEMIS2, THOC6, THOC7, THSD7A, THY1, THYN1, TIMM10, TIMP1, TLE4, TLE5, TLK1, TLR1, TM4SF1, TM7SF2, TMA7, TMBIM1, TMED10, TMED9, TMEM106B, TMEM134, TMEM205, TMEM219, TMEM258, TMEM39A, TMEM43, TMEM47, TMEM50A, TMEM63A, TMEM68, TMEM70, TMOD1, TMPO, TMSB4X, TNFRSF10D, TNFRSF4, TNFSF10, TNPO1, TOB1, TOB2, TOMM7, TOMM70, TOPBP1, TPGS1, TPM1, TPM3, TPM4, TPP1, TRAF3IP3, TRAPPC6A, TRAT1, TRIB3, TRIM22, TRIM25, TRIM4, TRPM2, TRRAP, TSPAN10, TSPAN15, TSPAN18, TSPYL2, TTC14, TTF1, TUBA1A, TUBA1C, TUBD1, TUT7, TWF1, TXN, TXNDC15, TXNL4B, TXNRD1, UACA, UBA6, UBAC1, UBE2B, UBE2L3, UBE2Z, UBE4B, UBR5, UBXN4, UBXN6, UNG, UPF2, UQCRB, UQCRC1, UQCRC2, USO1, USP22, USP48, UTP11, UTRN, VAMP5, VASH1, VCL, VDAC1, VDAC3, VEZF1, VMA22, VMP1, VPS41, VTI1A, VWA1, WASF2, WASHC4, WBP1, WBP11, WDFY2, WDR36, WDR43, WIPF3, WRN, WWOX, XCL2, XPNPEP1, XRCC6, YIPF6, YME1L1, YPEL5, YTHDF3, YWHAB, YWHAH, ZBED5, ZBTB10, ZC3H18, ZCCHC10, ZCRB1, ZDHHC16, ZDHHC24, ZFAND1, ZFAND3, ZFAND6, ZFP36L2, ZHX1, ZNF106, ZNF138, ZNF141, ZNF22, ZNF226, ZNF248, ZNF3, ZNF493, ZNF517, ZNF571, ZNF585A, ZNF677, ZNF704, ZNF83, ZNF90, ZNG1A, ZNRF1, ZP3, ZYX
Column: mmc2.xlsx-DMSOvs1X_MEHP_DEG-Gene

Paper: PMC13688040 (part 1 of 2)
